Paper: PMC6092419
Source: Rummagene, which extracts columns of genes from supplementary tables. Genes are given as human symbols even where the study used another organism, and not in the table's order.

Column: mmc2.xlsx-summary-HS_genes; mmc1.xlsx-Sheet2-family
Caption: (Sudmant et al., 2010) followed by homology searches at the genomic and transcript levels (**Table S2**)  Table S2. HS Genes Identified in the Steps of Transcriptome Screening, Related to Figure 1
Genes (89): ACOT2, ACTR3B, AMY1A, ANKRD20A1, ANKRD36, AQP7, ARHGEF5, BOLA2, C17orf58, C2orf78, CCL3, CCL4, CES1, CFHR1, CGB2, CHRNA7, CRHR1, CROCC, DEFA1, DHFR, DRD5, DUSP22, DUX4, EEF1A1, ELOA, ERC2, FCGR1A, FGF7, FRG1, FRMPD2, GPRIN2, GTF2H2, GTF2I, GTF2IRD2, GUSB, H2BC18, HEATR4, HLA-DPA1, HYDIN, KANSL1, KRT14, KRTAP9-9, LGALS9, MAPK8IP1, MBD3L1, MST1, MUC12, NAIP, NCF1, NOTCH2, NPEPPS, OCLN, PCDHB13, PDE4DIP, PDXDC1, PGA5, PLA2G10, PMS2, POLR2J, POTEH, PRAMEF15, PRH1, PRSS3, PTPN20, RAMAC, RASA4, RBM8A, RDM1, RFPL4A, RHD, RPL23, SERF1A, SLX1A, SMARCA2, SPDYE1, SRGAP2, STAG3, TBC1D3C, TCAF2, TMEM254, TP53TG3, TP53TG3B, TP53TG3C, UBE2Q2, UGT2B17, UPK3BL1, ZNF322, ZNF595, ZNF717

Column: mmc2.xlsx-summary-Unnamed_1; mmc1.xlsx-Sheet2-HS_gene_name
Caption: (Sudmant et al., 2010) followed by homology searches at the genomic and transcript levels (**Table S2**)  Table S2. HS Genes Identified in the Steps of Transcriptome Screening, Related to Figure 1
Genes (259): ACOT2, ACTR3B, AMY1A, AMY1B, AMY1C, AMY2A, AMY2B, ANKRD20A1, ANKRD36, ANKRD36B, AQP7, ARHGAP11A, ARHGAP11B, ARHGEF35, ARHGEF5, BOLA2, BOLA2B, C15orf40, C17orf58, C2orf78, CCL3, CCL3L1, CCL3L3, CCL4, CCL4L1, CCL4L2, CES1, CFHR1, CGB1, CGB2, CGB5, CGB7, CGB8, CHRFAM7A, CHRNA7, CRHR1, CROCC, CYP4F12, CYP4F8, DEFA1, DEFA1B, DHFR, DHFR2, DRD5, DUSP22, DUX4, EEF1A1, EEF1A2, ELOA, ELOA2, ERC2, ESPN, FAM90A1, FAM90A10, FAM90A7, FCGR1A, FGF7, FRG1, FRMPD2, GGT1, GGTLC1, GGTLC2, GOLGA6A, GOLGA6B, GOLGA6C, GOLGA6D, GOLGA6L1, GOLGA6L10, GOLGA6L22, GOLGA6L4, GOLGA6L6, GOLGA6L7, GOLGA6L9, GOLGA8A, GOLGA8B, GOLGA8F, GOLGA8G, GOLGA8H, GOLGA8J, GOLGA8K, GOLGA8M, GOLGA8N, GOLGA8O, GOLGA8R, GOLGA8S, GOLGA8T, GPRIN2, GTF2H2, GTF2H2C, GTF2I, GTF2IRD2, GTF2IRD2B, GUSB, H2BC18, HEATR4, HLA-DPA1, HYDIN, KANSL1, KRT14, KRTAP9-9, LGALS9, LGALS9B, LGALS9C, LILRA1, LILRA2, LILRA4, LILRB1, LILRB2, LOC100288966, LRRC37A, LRRC37A2, LRRC37A3, LRRC37B, MAPK8IP1, MBD3L2, MBD3L3, MBD3L4, MBD3L5, MST1, MUC12, NAIP, NBPF1, NBPF10, NBPF11, NBPF12, NBPF14, NBPF15, NBPF20, NBPF3, NBPF4, NBPF6, NBPF8, NBPF9, NCF1, NOTCH2, NOTCH2NLA, NOTCH2NLB, NOTCH2NLC, NOTCH2NLR, NPEPPS, NPIPA1, NPIPA2, NPIPA3, NPIPA5, NPIPA8, NPIPB3, NPIPB5, NPIPB6, NPIPB9, OCLN, PCDHB13, PCDHB8, PDE4DIP, PDXDC1, PGA3, PGA4, PGA5, PLA2G10, PMS2, POLR2J, POLR2J2, POLR2J3, POTEA, POTEB, POTEB2, POTEC, POTED, POTEE, POTEF, POTEG, POTEH, POTEI, POTEJ, POTEM, PRAMEF11, PRAMEF15, PRAMEF20, PRAMEF4, PRAMEF5, PRAMEF6, PRAMEF9, PRH1, PRR20A, PRR20B, PRR20C, PRR20D, PRR20E, PRSS1, PRSS2, PRSS3, PTPN20, RAMAC, RASA4, RASA4B, RBM8A, RDM1, RFPL4A, RFPL4AL1, RHCE, RHD, RPL23, RPL23A, SERF1A, SERF1B, SLX1A, SLX1B, SMARCA2, SMN1, SMN2, SPDYE1, SPDYE2, SPDYE2B, SPDYE3, SPDYE4, SPDYE5, SPDYE6, SPDYE8, SRGAP2, SRGAP2B, SRGAP2C, STAG3, TBC1D3C, TCAF2, TMEM254, TP53TG3, TP53TG3B, TP53TG3C, TP53TG3D, UBE2Q2, UGT2B15, UGT2B17, UPK3BL1, USP17L1, USP17L10, USP17L11, USP17L12, USP17L13, USP17L15, USP17L17, USP17L19, USP17L2, USP17L22, USP17L24, USP17L25, USP17L26, USP17L28, USP17L3, USP17L4, USP17L5, USP17L7, USP17L8, WASHC1, ZNF322, ZNF595, ZNF705A, ZNF705B, ZNF705D, ZNF705G, ZNF717

Column: mmc2.xlsx-summary-Unnamed_2
Caption: (Sudmant et al., 2010) followed by homology searches at the genomic and transcript levels (**Table S2**)  Table S2. HS Genes Identified in the Steps of Transcriptome Screening, Related to Figure 1
Genes (76): ACOT2, ACTR3B, AMY1A, ANKRD20A1, ANKRD36, AQP7, ARHGEF5, C17orf58, C2orf78, CES1, CFHR1, CGB2, CHRNA7, CROCC, DHFR, DRD5, DUSP22, DUX4, EEF1A1, ELOA, ERC2, FCGR1A, FGF7, FRG1, FRMPD2, GPRIN2, GTF2I, GTF2IRD2, GUSB, H2BC18, HEATR4, HLA-DPA1, HYDIN, KANSL1, KRT14, KRTAP9-9, LGALS9, MAPK8IP1, MBD3L1, MST1, MUC12, NCF1, NOTCH2, NPEPPS, OCLN, PCDHB13, PDE4DIP, PDXDC1, PGA5, PLA2G10, PMS2, POLR2J, POTEH, PRAMEF15, PRSS3, PTPN20, RAMAC, RASA4, RBM8A, RDM1, RFPL4A, RHD, RPL23, SLX1A, SMARCA2, SPDYE1, SRGAP2, STAG3, TCAF2, TMEM254, TP53TG3, UBE2Q2, UGT2B17, ZNF322, ZNF595, ZNF717

Column: mmc2.xlsx-summary-Unnamed_3
Caption: (Sudmant et al., 2010) followed by homology searches at the genomic and transcript levels (**Table S2**)  Table S2. HS Genes Identified in the Steps of Transcriptome Screening, Related to Figure 1
Genes (197): ACOT2, ACTR3B, AMY2A, AMY2B, ANKRD36, ANKRD36B, AQP7, ARHGAP11A, ARHGAP11B, ARHGEF35, ARHGEF5, BOLA2, BOLA2B, C15orf40, C17orf58, C2orf78, CES1, CFHR1, CGB1, CGB2, CGB5, CGB7, CGB8, CHRFAM7A, CHRNA7, CROCC, CYP4F12, CYP4F8, DHFR, DHFR2, DRD5, DUSP22, DUX4, EEF1A1, EEF1A2, ELOA, ELOA2, ERC2, ESPN, FAM90A1, FAM90A10, FCGR1A, FGF7, FRG1, FRMPD2, GGT1, GGTLC1, GGTLC2, GOLGA6A, GOLGA6B, GOLGA6C, GOLGA6D, GOLGA6L10, GOLGA6L6, GOLGA6L7, GOLGA6L9, GOLGA8A, GOLGA8B, GOLGA8M, GOLGA8O, GOLGA8R, GOLGA8S, GPRIN2, GTF2I, GTF2IRD2, GTF2IRD2B, GUSB, H2BC18, HEATR4, HLA-DPA1, HYDIN, KANSL1, KRT14, KRTAP9-9, LGALS9, LGALS9B, LGALS9C, LILRA1, LILRA2, LILRA4, LILRB1, LILRB2, LOC100288966, LRRC37A, LRRC37A2, LRRC37A3, LRRC37B, MAPK8IP1, MBD3L2, MBD3L3, MBD3L4, MBD3L5, MST1, MUC12, NBPF1, NBPF10, NBPF11, NBPF12, NBPF14, NBPF15, NBPF20, NBPF3, NBPF4, NBPF6, NBPF8, NBPF9, NCF1, NOTCH2, NOTCH2NLA, NOTCH2NLB, NOTCH2NLC, NOTCH2NLR, NPEPPS, NPIPA5, NPIPB3, NPIPB5, NPIPB6, NPIPB9, OCLN, PCDHB13, PCDHB8, PDE4DIP, PDXDC1, PGA3, PGA4, PGA5, PLA2G10, PMS2, POLR2J, POLR2J3, POTEA, POTEC, POTED, POTEE, POTEF, POTEG, POTEH, POTEI, POTEJ, POTEM, PRAMEF11, PRAMEF15, PRAMEF20, PRAMEF4, PRAMEF5, PRAMEF6, PRSS1, PRSS2, PRSS3, PTPN20, RAMAC, RASA4, RASA4B, RBM8A, RDM1, RFPL4A, RFPL4AL1, RHCE, RHD, RPL23, RPL23A, SMARCA2, SPDYE1, SPDYE2, SPDYE2B, SPDYE3, SPDYE4, SPDYE5, SPDYE6, SRGAP2, SRGAP2B, SRGAP2C, STAG3, TCAF2, TMEM254, UBE2Q2, UGT2B15, UGT2B17, USP17L1, USP17L10, USP17L13, USP17L15, USP17L17, USP17L19, USP17L2, USP17L3, USP17L4, USP17L7, USP17L8, WASHC1, ZNF322, ZNF595, ZNF705A, ZNF705B, ZNF705D, ZNF705G, ZNF717

Column: mmc2.xlsx-summary-Unnamed_4
Caption: (Sudmant et al., 2010) followed by homology searches at the genomic and transcript levels (**Table S2**)  Table S2. HS Genes Identified in the Steps of Transcriptome Screening, Related to Figure 1
Genes (45): ACOT2, ACTR3B, AMY1A, BOLA2, C17orf58, CCL3, CCL4, CFHR1, CROCC, DHFR, DUSP22, EEF1A1, ELOA, ERC2, FCGR1A, FGF7, FRG1, GPRIN2, GTF2I, GTF2IRD2, GUSB, H2BC18, LGALS9, MAPK8IP1, MST1, NCF1, NOTCH2, NPEPPS, PDE4DIP, PDXDC1, PMS2, POLR2J, POTEH, PRH1, RAMAC, RASA4, RBM8A, RPL23, SMARCA2, SRGAP2, TMEM254, UBE2Q2, UPK3BL1, ZNF322, ZNF595

Column: mmc2.xlsx-summary-Unnamed_5
Caption: (Sudmant et al., 2010) followed by homology searches at the genomic and transcript levels (**Table S2**)  Table S2. HS Genes Identified in the Steps of Transcriptome Screening, Related to Figure 1
Genes (69): ACOT2, ACTR3B, AMY2B, ARHGAP11A, C15orf40, C17orf58, CCL3, CCL4L1, CFHR1, CROCC, DHFR, DUSP22, EEF1A1, EEF1A2, ELOA, ERC2, FCGR1A, FRG1, GOLGA6L9, GOLGA8A, GOLGA8B, GPRIN2, GTF2I, GTF2IRD2, GTF2IRD2B, GUSB, H2BC18, LGALS9, LRRC37A2, LRRC37B, MAPK8IP1, MST1, NBPF1, NBPF14, NBPF15, NBPF8, NBPF9, NCF1, NOTCH2, NOTCH2NLB, NPEPPS, NPIPA5, NPIPB3, NPIPB5, PDE4DIP, PDXDC1, PMS2, POLR2J, POLR2J3, POTEE, POTEJ, PRH1, RAMAC, RASA4, RASA4B, RBM8A, RPL23, RPL23A, SLX1B, SMARCA2, SRGAP2, SRGAP2B, SRGAP2C, TMEM254, UBE2Q2, UPK3BL1, WASHC1, ZNF322, ZNF595

Column: mmc2.xlsx-summary-Unnamed_6
Caption: (Sudmant et al., 2010) followed by homology searches at the genomic and transcript levels (**Table S2**)  Table S2. HS Genes Identified in the Steps of Transcriptome Screening, Related to Figure 1
Genes (17): CROCC, EEF1A1, FGF7, FRG1, GTF2I, GTF2IRD2, GUSB, MAPK8IP1, NOTCH2, PDE4DIP, PMS2, POLR2J, POTEH, RAMAC, RASA4, RPL23, SRGAP2

Column: mmc2.xlsx-summary-Unnamed_7; mmc2.xlsx-summary-Unnamed_9
Caption: (Sudmant et al., 2010) followed by homology searches at the genomic and transcript levels (**Table S2**)  Table S2. HS Genes Identified in the Steps of Transcriptome Screening, Related to Figure 1
Genes (40): C15orf40, CROCC, EEF1A1, EEF1A2, FRG1, GOLGA6L9, GOLGA8A, GOLGA8B, GTF2I, GTF2IRD2, GTF2IRD2B, GUSB, LRRC37A2, LRRC37B, MAPK8IP1, NBPF1, NBPF14, NBPF15, NBPF8, NBPF9, NOTCH2, NOTCH2NLB, NPIPA5, NPIPB3, NPIPB5, PDE4DIP, PMS2, POLR2J, POLR2J3, POTEE, POTEJ, RAMAC, RASA4, RASA4B, RPL23, RPL23A, SRGAP2, SRGAP2B, SRGAP2C, WASHC1

Column: mmc2.xlsx-summary-Unnamed_8
Caption: (Sudmant et al., 2010) followed by homology searches at the genomic and transcript levels (**Table S2**)  Table S2. HS Genes Identified in the Steps of Transcriptome Screening, Related to Figure 1
Genes (16): CROCC, EEF1A1, FRG1, GTF2I, GTF2IRD2, GUSB, MAPK8IP1, NOTCH2, PDE4DIP, PMS2, POLR2J, POTEH, RAMAC, RASA4, RPL23, SRGAP2

Column: mmc2.xlsx-summary-Unnamed_10
Caption: (Sudmant et al., 2010) followed by homology searches at the genomic and transcript levels (**Table S2**)  Table S2. HS Genes Identified in the Steps of Transcriptome Screening, Related to Figure 1
Genes (12): CROCC, GTF2I, GTF2IRD2, GUSB, NOTCH2, PDE4DIP, PMS2, POLR2J, POTEH, RAMAC, RASA4, SRGAP2

Column: mmc2.xlsx-summary-Unnamed_11
Caption: (Sudmant et al., 2010) followed by homology searches at the genomic and transcript levels (**Table S2**)  Table S2. HS Genes Identified in the Steps of Transcriptome Screening, Related to Figure 1
Genes (24): C15orf40, GOLGA6L9, GOLGA8A, GOLGA8B, GTF2IRD2B, LRRC37A2, LRRC37B, NBPF1, NBPF14, NBPF15, NBPF8, NBPF9, NOTCH2NLB, NPIPA5, NPIPB3, NPIPB5, PMS2, POLR2J3, POTEE, POTEJ, RAMAC, RASA4B, SRGAP2B, SRGAP2C

Column: mmc2.xlsx-summary-Unnamed_13
Caption: (Sudmant et al., 2010) followed by homology searches at the genomic and transcript levels (**Table S2**)  Table S2. HS Genes Identified in the Steps of Transcriptome Screening, Related to Figure 1
Genes (13): GOLGA6L9, LRRC37A2, LRRC37B, NBPF1, NBPF14, NBPF15, NBPF8, NBPF9, NOTCH2NLB, NPIPA5, NPIPB3, PDE4DIP, PMS2
